Paper: PMC8160577
Gene lists read by software from the paper's tables and supplementary files (Rummagene). Names were converted to human gene symbols, whatever the organism studied; row order is not kept.

Column: JCB_202008101_TableS2.xlsx-Sheet1-Table_S2_RAS_vs_control_genes_with_peaks_FC_1_5_in_ChIP-Seq_and_upregulated_FC_1_5_FDR_0_25_in_RNA-Seq
Caption: in a number of pathways related to an inflammatory response (Fig. 1 I and **Table S2**)  lists RAS versus control genes with peaks (FC >1.5) in ChIP-seq and upregulated (FC >1.5; FDR <0.25) in RNA-seq  Click here for additional data file
Genes (93): PREX1, ZNF438, OSBP2, GPR68, BPGM, BCL2A1, VAT1L, SCG5, MME, HMGXB3, C2CD2, PTPRE, CHST11, SMAD1, SH3KBP1, LPXN, RAB3A, F2RL1, JUP, C2orf81, TBXAS1, GRB10, CORO2B, DOCK4, GK, ITPKA, RAB31, HIVEP3, SMOC1, IRAK2, SLCO4A1, TPCN1, PTPRU, SHC3, TMCC3, SPON2, HS3ST3A1, BMP2, TAGLN3, GABRA2, DENND2B, NRG1, PDE4B, INSC, DCC, IRAK3, HPCAL1, ISG20, SNCB, LEF1, CLDN7, EHF, SLC49A3, PPARGC1B, CYP2S1, APCDD1L, RGS17, DGKD, CNIH3, ERCC1, SLC37A2, SYT7, NTSR1, GPRIN1, C3, SLC22A15, ARID3B, NRIP3, FAM222B, IL1A, TMEM156, CDK17, GFPT2, POU2F2, PRSS3, MCTP1, CTSS, PLEK2, SVIL, ENC1, UNC5B, FAM110B, ARHGAP22, ARRB1, ATP2A3, WNT7B, TNFSF8, EGR3, SLC6A15, IL6R, PITPNC1, CD82, TNFRSF1B

Column: JCB_202008101_TableS3.xlsx-Sheet1-Table_S3_Integrated_density_of_cytokines_from_antibody_array
Caption: membrane, and decreased transcription and secretion of downstream SASP factors (Fig. 2, D–G and **Table S3**)  shows the integrated density of cytokines from antibody array  Click here for additional data file
Genes (76): PGF, CCL13, CCL15, CCL24, CCL28, IL16, CXCL8, BDNF, CCL22, ANGPT2, IL13, EGFR, CCL8, CCL17, IL6, OSM, CXCL1, IL15, NTF3, TPO, GDNF, CCL19, IL3, TNFSF14, IL11, VEGFD, CXCL11, ICAM3, KITLG, NTF4, CCL3, CCL1, TNFSF18, CCL2, CCL5, IL10, IL5, PPBP, CX3CL1, EGF, CCL16, CXCL9, FGF9, FGF4, CCL18, CCL25, CCL20, IL7, IGFBP4, IL17A, AR, ADIPOQ, TNFRSF11B, TYRO3, CNTF, BTC, IGFBP3, MIF, IL4, CXCL5, IGFBP1, TNFRSF18, CCL27, IL2, CCL11, CCL26, FGF6, CCL7, HGF, CCL23, IGFBP6, ICAM1, TIMP1, CXCL13, FGF7, CXCL6
